Source: Rummagene, which extracts columns of genes from supplementary tables. Genes are given as human symbols even where the study used another organism, and not in the table's order.

Genes (109): CANT1 IGFBP3 DPP7 GHRL NADK FCRL1 NPTXR PROC FAM3C C2 EFEMP1 APLP1 BAG6 CD79B GNLY DEFA1 GAS6 QPCT CCL5 KLK10 LTBP2 LRP11 RNASE3 MCFD2 KIT SDC4 MEGF9 CCL14 GLA TIE1 GRAP2 ANXA11 LYVE1 ST6GAL1 CRKL REG4 ENPP7 THOP1 LRIG1 MET CLUL1 CLSTN2 GP1BA FKBP4 PLTP AMD1 GREM1 CNDP1 NQO2 TIMD4 COMP RTN4R CDHR5 IL7R CYP21A2 DPP4 NPDC1 IGFBP6 REG3A VCAM1 MBL2 NOMO1 PTPRS AHCY THBS4 TYRO3 SAA4 APOM PILRB S100P SUMF2 SELL ICAM3 NCAM1 CR2 CD2AP OSMR NRP1 CD1C TFF2 FETUB QDPR TNXB AOC3 MEP1B DAB2 HDGF CFHR5 DDC APEX1 PRSS2 LCN2 VASN PPP1R2 REG1A CD59 COMT VCAN MFAP5 ROR1 SOST NID1 TSHB CLMP FCN2 TIMP1 CCL18 ANXA4 ICAM1
Column: Table_1.xlsx-Sheet0-Entry_Name
Caption: high protein concentration. A list of proteins included in the analysis is shown in **Table S1**  Click here for additional data file

Paper: PMC10684934
